Paper: PMC4079602 (part 1 of 2)
Source: Rummagene, which extracts columns of genes from supplementary tables. Genes are given as human symbols even where the study used another organism, and not in the table's order.

Column: pone.0100910.s008.xlsx-Supplemental_Table_8_Dysregula-Unnamed_16
Caption: differentially expressed in female and male zebrafish treated with TCDD at 28 d, respectively (**Tables S8**)  Dysregulated genes in female zebrafish after 28 d of exposure to TCDD (FDR0.05). (XLSX)  Click here for additional data file
Genes (40): ADRM1, ALDOC, ANKH, ARL6, ARR3, ATP1A3, CCND2, CLTA, CYP2U1, CYP8B1, DCAF4, EIF4E, ERN1, FAM53B, GJB2, GMNN, GSTO1, IRF7, NIF3L1, NOTCH3, NRG1, ODC1, OPN1SW, PER2, PFKM, PPP1R13B, RFX3, RGS2, RHO, SCAF8, SCD, STIP1, STON2, SURF6, TGFBI, UTP3, XRN2, ZC3HC1, ZFAND5, ZMYM4

Column: pone.0100910.s008.xlsx-Supplemental_Table_8_Dysregula-Unnamed_18
Genes (25): ARL6, ARR3, ATP1A4, CLTA, EIF4E1B, GNGT1, IRF7, LASP1, LECT2, LSM12, MAPDA, MSI1, OPN1SW, PFKM, PLA2G3, RHO, SLC22A6, STON2, SURF6, SYVN1, TGFBI, UCHL5, UTP3, XPO6, XRN2

Column: pone.0100910.s009.xlsx-Supplemental_Table_9_Dysregula-Unnamed_16
Caption: female and male zebrafish treated with TCDD at 28 d, respectively (Tables S8 and **S9**)  Dysregulated genes in male zebrafish after 28 d of exposure to TCDD (FDR0.05). (XLSX)  Click here for additional data file
Genes (545): A2M, AAMP, ABCB1, ABHD4, ABRA, ABRACL, ACE, ACSS2, ACTG1, ACVR2A, ADAM10, ADAM23, ADARB1, AK5, AKAP9, ALAS2, ALDH5A1, ALDOA, AMPD3, ANGPTL4, ANKRD12, ANP32A, AP2M1, AP3M1, APLP1, ARFIP1, ARHGAP35, ARL3, ARL6IP1, ARPC1A, ARPC4, ARR3, ASAP1, ATP1A1, ATP1A2, ATP1A3, ATP1B2, ATP2A1, ATP2A2, ATP2B3, ATP5F1A, ATP5MC3, ATP5PF, ATP6V0C, B3GALT2, BARHL2, BCL2L1, BCR, BDNF, BHLHE40, BKGD, BMAL1, BRD3, BRD8, BYSL, CA7, CACNA1D, CAMK2D, CAMTA1, CAVIN1, CBS, CCNG1, CCNI, CCNT2, CCT2, CCT4, CD300E, CD74, CD99L2, CDC7, CDCP1, CDH17, CDKAL1, CEBPA, CEL, CELA1, CELF6, CES2, CFD, CHD1, CHRNA1, CHRNB3, CHRNG, CHST5, CKB, CKMT2, CLCN4, CLDN1, CLK2, CLK4, CLOCK, CLSTN1, CNN2, COG7, COL1A1, COL5A1, COL5A2, COMMD10, COPA, COXFA4, CPEB1, CPEB4, CPNE2, CPT1A, CRK, CRP, CRY1, CRY2, CRYL1, CSNK1G2, CSNK2A1, CTPS1, CXADR, CXCL12, CYB5A, CYP1A1, CYP2E1, CYP2R1, CYP7A1, CYP8B1, DCPS, DDB1, DDX46, DEDD2, DERA, DHDH, DIRAS1, DLX1, DLX3, DMTN, DNAJC30, DPP3, DPYSL3, DSP, DTWD1, DUSP1, DYNC1H1, DYNC1I2, DYRK2, EEF1A1, EEF1D, EEF2, EEF2K, EFEMP2, EGR1, EIF2B2, EIF3E, EIF5B, ELAVL1, ELAVL3, ELF1, ELF2, ELF3, ELMO1, ELMO2, ELOVL4, EMX1, ENAH, EPHA2, EPHB4, ESRP1, EXOC3L2, F11R, F13A1, FAM13C, FAM184A, FAM78A, FARS2, FEM1C, FGF8, FIP1L1, FKBP1B, FNBP4, FOLH1, FOXK2, FOXL1, FOXP2, FUOM, FZD5, GADD45A, GALNT6, GATD3, GCK, GCN1, GCNT4, GFRA1, GJB2, GLG1, GLI3, GLIPR2, GNAT2, GNB1, GNB1L, GNE, GNGT2, GNMT, GNPAT, GOT1, GPD1, GPM6B, GRIN1, GRN, GSN, GUCA1A, GUCA1B, GUCA1C, GUCY1B1, GUCY2F, HADHA, HBA1, HBB, HDAC1, HDAC8, HES6, HEXB, HIBADH, HLF, HMGB2, HMGCL, HMGCS1, HNRNPA0, HNRNPAB, HNRNPM, HNRNPR, HNRNPUL1, HPX, HSBP1, HSD11B2, HSP90AB1, HSPA8, IDE, IDH3B, IFI30, IGF2BP1, IKZF3, IKZF5, INA, INS, INSR, IRF7, ISL2, ISLR, ITFG2, ITM2B, ITSN2, JADE1, JAM3, JUP, KCND2, KDM1A, KIAA1328, KIF11, KIF4A, KIF5A, KLF4, KPNB1, KRIT1, KRT17, KRT18, KRT19, KRT4, KRT8, KYAT1, LAMP2, LAPTM4B, LDB3, LDHA, LDHB, LGALS4, LITAF, LNX2, LONRF3, LRRC17, LRRC20, LSM8, LYPLA2, LYRM4, MAGI1, MAOB, MAPK8IP1, MBNL1, MCAT, MCM7, MDH1, MED17, MEF2C, MEP1A, MEST, MET, MMADHC, MPDZ, MPRIP, MSI1, MSI2, MTHFD2, MTNR1B, MYB, MYBPC1, MYCBP, MYH4, MYH9, MYL4, MYO7A, MYOC, NCF4, NDFIP2, NELFB, NEU3, NEUROD4, NEUROD6, NFE2L2, NFIL3, NIF3L1, NISCH, NLGN1, NLGN4X, NME1, NNT, NOL6, NOMO2, NOP14, NOVA1, NPTX1, NR0B2, NR2E1, NR5A2, NTNG2, NUDT9, NUP54, NUP58, OBSCN, ODC1, OGA, OGDH, OLFM1, OPN1LW, OPN4, OPRL1, OSBPL7, OTOP1, PABPC1, PANX1, PARK7, PARL, PAX6, PC, PCDHA3, PCDHGC5, PCF11, PDE4D, PDE6A, PDLIM5, PELI1, PER2, PERP, PFKM, PFKP, PFN2, PGAM2, PGK1, PICALM, PIGB, PIK3C3, PIP5K1B, PKHD1L1, PKIB, PKNOX2, PKP1, PKP3, PLCB4, POLD2, POLR2E, POM121, POR, POSTN, PPIF, PPP1R12A, PPP1R13B, PPP1R7, PPP2R3C, PRDM2, PRDX3, PRKAR2A, PRKCE, PRMT5, PROM1, PRPS1, PRSS1, PRSS8, PSMB6, PSMD5, PSME2, PSMG1, PTBP2, PTPDC1, PTPRB, PTPRK, PTPRN, PTPRO, PVALB, PWWP2B, PYGB, R3HDM1, RAB10, RAB11A, RALA, RASGEF1B, RAX, RBFOX1, RBM39, RBM5, RBP3, RBP4, RCAN2, RFC4, RGCC, RGS3, RHCG, RHEB, RHO, RHOA, RIMS2, RNASEH1, RNF14, RNF186, RNF20, RORA, RPL10, RPL13A, RPS6KA6, RRAS, RSF1, RTN4, RUNX2, SALL1, SBF2, SCIN, SCN3B, SCN8A, SDCCAG8, SEC23B, SEMA4D, SENP8, SEPHS2, SF3B3, SGK1, SH3KBP1, SHMT2, SIM1, SIRT5, SIX3, SKI, SLC10A2, SLC12A7, SLC20A1, SLC20A2, SLC24A4, SLC25A11, SLC25A5, SLC30A1, SLC6A1, SLC6A15, SLITRK5, SNAP25, SNN, SNRNP27, SNX27, SNX6, SOX6, SPEN, SPINT1, SPOCK3, SPRED1, SRC, SRD5A2, SRP68, SRPK1, SRSF1, SRSF3, ST14, STARD10, STK11, STK38L, STS, STXBP5L, SUZ12, SV2B, SYT1, SYT11, SYT2, SYT7, TACC2, TAT, TBC1D10A, TCF20, TCN2, TENM1, TFAP2B, TFDP2, TFR2, TH, THOC2, THOC5, TIPARP, TLE4, TMEM59, TNNC2, TNNT3, TPM3, TRAF7, TTC5, TTF1, TTN, TXNIP, UBA52, UBE2O, UBXN4, UCKL1, UNC50, UPK1A, UQCC2, UQCR11, UQCRC1, UROD, USP21, USP49, USP7, VAMP2, VAMP4, VDAC1, VIM, VPS52, VSX2, VWF, WSB1, WT1, XRN2, YBX1, ZBED4, ZFP36L1, ZMYM3, ZNF184, ZNF2, ZNF385B, ZNF410

Column: pone.0100910.s009.xlsx-Supplemental_Table_9_Dysregula-Unnamed_18
Genes (350): ABCF1, ABCG2, ABHD2, ABHD4, ABRACL, ACAD11, ACIN1, ACTA2, ACTN4, AFG2B, AHR, AHSG, AIFM1, ALG3, ANP32A, ANXA13, AP3M1, APPBP2, ARB2A, ARF5, ARFIP1, ARL6IP1, ARL6IP4, ARPC1A, ARR3, ATAD1, ATG13, ATP1A2, ATP1A4, ATP2A1, ATP2A2, ATP5F1A, ATP5F1B, ATP5MC1, ATP5MC3, ATP6V0C, AVIL, B3GALT2, BAG3, BARHL2, BCL2L1, BCL2L13, BCL6, BCO1, BKGD, BYSL, CA2, CA7, CABP1, CABP2, CAMK1G, CAV1, CCNG1, CCNT2, CCT2, CCT4, CDC7, CDH17, CDHR1, CELA3A, CENPL, CFD, CHRNA1, CHRNA10, CHRNB3, CKB, CLK2, CLPX, CNEP1R1, COL1A1, COMMD10, COMMD3, COQ10B, COX6A2, CPEB1, CPNE2, CREB3L3, CRKL, CRY1, CRYBA1, CRYL1, CSNK1G3, CSNK2A1, CSTF1, CTTNBP2NL, CXXC1, CYB5R3, CYP1A1, CYP3A5, CYP8B1, DBNL, DCTN3, DDA1, DDB1, DERA, DLG2, DMRT1, DPP3, DPYSL3, DTWD1, DUSP1, DYNLL1, EEF1A1, EEF2K, EFNA5, EIF2B2, ELAVL1, ELF1, ELOVL2, ENTPD2, ENTPD6, EPOR, ERLIN1, ESRP2, ESRRG, ETS2, EXT1, F10, F11R, FAM107B, FAM234B, FBXO8, FEZ1, FEZF2, FH, FIP1L1, FKBP1A, FLVCR1, FOXL1, FZD5, FZD6, GABRA4, GALNT6, GCNT4, GJA10, GLI2, GLRB, GNB4, GNGT1, GNMT, GNPTAB, GOT1, GPD1, GRIA1, GRIA4, GTSE1, GUCA1A, GUCA1B, HAPLN1, HBD, HDAC8, HEBP2, HEXA, HMGCL, HMGCS1, HPCA, HPD, HPS1, HSD11B2, HSD17B7, HSP90AA1, HSPB7, ICMT, IDH3B, IFI30, IGF2, IGF2BP1, IKZF1, IKZF5, INTS9, IPO9, IRF2BP1, IRF7, ISLR2, JADE1, KCND3, KCNIP3, KHK, KIF11, KPNA4, KRT35, LAMP2, LDHA, LDLR, LIG3, LIN7A, LITAF, LMX1B, LNX1, LRIT1, LRIT2, LRRC17, LRRC20, LUC7L3, LYPLA2, LYRM1, M6PR, MAPDA, MAPK10, MAX, MDH1, MED20, MEST, MIEN1, MIOX, MKNK2, MSI1, MSRB3, MYB, MYBPH, MYO6, NAA40, NDUFAF1, NDUFB2, NEURL1, NEUROD4, NME1, NNT, NPBWR1, NPTX1, NR1D2, NR5A2, NUDT10, NUDT9, OGT, OPCML, OPN1LW, OPRL1, OXR1, PABPC3, PACSIN3, PAK5, PAQR7, PARK7, PAX6, PCDHA7, PCMTD2, PFKM, PGAM2, PGK1, PGM1, PHACTR3, PHKG1, PLS3, POLR1D, PPM1E, PPP1R12A, PPP1R13L, PPP2R3C, PRKAB1, PRKCZ, PRKN, PRSS3, PRSS33, PRTG, PSMD5, PSME2, PURA, PVALB, PXYLP1, RALA, RASGEF1B, RASL11B, RBFOX1, RBM39, RBMX2, RDH12, RDH8, RDM1, RGCC, RGR, RGS20, RINT1, RNASEH1, RNF24, RORA, RPL10, RPL12, RPL13A, RPS6KA6, RRP7A, RTN4, SACK1H, SAP30L, SCRT2, SEC23B, SENP8, SF3B3, SGK1, SIX3, SLC10A2, SLC20A1, SLC22A6, SLC30A1, SLC33A1, SLC6A4, SNCA, SNRNP27, SNX27, SNX6, SPARC, SRD5A2, SREK1, SRSF1, ST14, STK11, STK38L, STRA6, STT3A, STXBP1, SULT2B1, SYNCRIP, SYT11, TAMALIN, TBC1D5, TFAP2B, TFRC, TIPARP, TLCD3B, TMEM161A, TNNT3, TPD52L1, TPM3, TRIM54, TRMT10C, TRPV4, TSPAN12, TTC39C, TTC5, TUBA1C, TUBA3C, UBA52, UBAP1, UPF1, UQCRC1, UROD, VAMP4, VANGL1, VDAC1, VSX1, WBP4, WSB1, WWTR1, XPC, XRCC5, XRN2, YBX1, ZDHHC2, ZNF385B, ZNF704

Column: pone.0100910.s010.xlsx-7d_male-HUMAN_ORTHOLOG_GENE_SYMBOL
Caption: in 100 ppb TCDD groups at 7, 14 and 42 days are shown in **Table S10**  Dysregulated genes in male, female and immature zebrafish at 7 d, 14 d, 28 d and 42 d of exposure to 100 ppb TCDD (FDR0.05). (XLSX)  Click here for additional data file
Genes (13): ASNS, CYP8B1, DDX11, DPYSL5, DYNC1H1, FLOT2, FMO5, FOXG1, KBTBD8, L1CAM, NDUFA6, PRNP, PRSS12

Column: pone.0100910.s010.xlsx-7d_male-HOMOLOGENE_GENE_SYMBOL
Genes (13): ANGPTL2, CWC15, DAO, DDX11, DPYSL5, ELOVL4, ETV1, FXYD6, KBTBD8, MAT2A, NDRG4, PPP2R2C, SCG2

Column: pone.0100910.s010.xlsx-7d_female-HUMAN_ORTHOLOG_GENE_SYMBOL
Genes (8): EEF1D, ELOC, GALNT11, PPP4R1, RORA, SELENOP, SMC2, UQCRH

Column: pone.0100910.s010.xlsx-7d_immature-HUMAN_ORTHOLOG_GENE_SYMBOL
Genes (34): AHCY, CCT2, CDC42EP3, CPEB3, CTSB, CYP1A1, DNPEP, EEF1D, FADS2, FZR1, HOXB1, KMT2E, KRT8, LAPTM4A, LEPROTL1, MAL, MAPK14, MAPK6, MIDN, NSDHL, PCIF1, PLOD3, PLPP3, PPP1R12A, PRP4K, PUM1, RPS9, RRAS, SLC12A7, SLC1A3, SP8, SPATA22, TCIM, TPM4

Column: pone.0100910.s010.xlsx-7d_immature-HOMOLOGENE_GENE_SYMBOL
Genes (26): AHCY, AMY1C, AQP12A, ARG1, CCT2, CDC42EP3, CHKA, CRLF1, CTSB, CYP1A1, DNPEP, ESR1, FSTL1, GALE, LAPTM4A, MAPK4, NSDHL, PARVB, PLOD3, POU2F3, PPP1R12A, RNPC3, SLC1A3, SLC25A51, SMS, ZFPM2

Column: pone.0100910.s010.xlsx-14d_male-HUMAN_ORTHOLOG_GENE_SYMBOL
Genes (284): ABHD6, ABRAXAS2, ACBD3, ACVR2B, ACY1, AMFR, ANO1, ANXA1, ANXA2, ANXA4, AP2B1, APAF1, APOA4, ARHGEF18, ARL11, ARL5A, ARR3, ARRDC2, ASAP1, ATP1A3, ATP1B2, ATP2B3, ATP5MK, ATP6V0C, AZIN1, B3GALT2, BMI1, BMP2, C6, CALM1, CALR, CAPRIN1, CBLL1, CBX1, CCDC88A, CCT8, CD82, CD99L2, CDC73, CDIPT, CELA2A, CERS2, CES2, CFL1, CHMP4C, CHST2, CLCN2, CLDN3, CLTC, CNDP2, CNOT3, COL8A1, COPZ1, COQ7, CORO1A, CPLX1, CPN1, CREBBP, CRY1, CS, CTDSP2, CYP1A1, DARS1, DBX2, DDX1, DDX3Y, DLD, DLG4, DNAH9, DNASE1L3, DNM1L, DROSHA, DSP, DSPP, DYSF, EGFR, EIF2AK2, EIF3A, EIF4EBP3, EIF4G2, EIF5, ELF2, EMC2, ENTPD2, EPAS1, EPCAM, ESRRG, FADS2, FAN1, FBXO32, FGF3, FN1, FOXI1, FSCN1, FXN, GAD2, GCH1, GCN1, GLG1, GLUL, GMDS, GMFB, GNB1, GOLGB1, GOPC, GPI, GRPEL2, H3-3A, HES7, HEYL, HNRNPL, HOXC11, HOXD3, IDE, IFI30, IFRD2, INCENP, INPP4B, IRF2BP2, ITM2B, IVD, JDP2, KBTBD8, KIF5B, KLF12, KRT17, KRT8, LAMP2, LDHB, LGMN, LHFPL2, LMNB1, LSM14A, LYRM4, MAGI1, MAP1LC3A, MAP4K4, MAPK1, MAPK12, MCAT, MCL1, MED13, MED17, MELK, MEN1, MEST, MIER1, MKNK2, MMADHC, MPP1, MRPL53, MSRB1, MTA3, MYC, MYH7, MYH9, MYOF, NCOA4, NDFIP2, NDRG1, NDUFS7, NELFA, NONO, NOVA1, NPC2, NPDC1, NRP1, NSG2, NT5C2, NUCLEOLIN, NUDT3, OAZ1, OGA, OPN1SW, ORC5, OS9, PAX6, PBX1, PC, PCBP3, PCDHGC5, PCF11, PDGFRL, PDHB, PDK2, PDLIM5, PFKFB3, PGAM1, PHC2, PIAS2, PMS1, PNISR, POLR2A, PPIG, PPL, PPM1B, PPM1H, PPP2R1B, PPP3R1, PRKCE, PROM1, PSMD10, PTPRN, PVALB, RAB11B, RABAC1, RAP2C, RBM26, RCAN1, RGS2, RHO, RHOC, RNF11, RNF13, RNF144B, RPL10, SCAF8, SELENOP, SEPTIN7, SF3A1, SFSWAP, SIM2, SINHCAF, SLC16A9, SLC1A2, SLC20A1, SLC25A13, SLC25A22, SLC35F6, SLC39A6, SLMAP, SMARCA1, SMARCAL1, SMG7, SMOX, SNAI1, SNAP23, SNAP25, SPATA4, SPTBN1, SRP19, SRSF1, SRSF3, ST3GAL3, STXBP5L, SULF2, SYT13, SYT7, TAB1, TAF1L, TAFA2, TAL1, TBC1D10A, THYN1, TIMP3, TLK1, TM9SF3, TP53INP2, TPD52L2, TPST1, TRAPPC8, TRUB2, TSGA10, TUFM, UBE2E3, UBE2O, UNC119, UPF1, UQCC1, USF1, USP4, USP44, USP7, VPS36, WARS1, WDR83OS, WSB1, YIF1A, YIPF1, YTHDF2, YWHAB, ZCCHC9, ZNF3, ZNF335

Column: pone.0100910.s010.xlsx-14d_male-HOMOLOGENE_GENE_SYMBOL
Genes (197): ACIN1, ACY1, ARL5A, ARR3, ARRDC2, ASB4, ATP1A4, AZIN1, B3GALT2, BATF, BCL6, BLOC1S2, BMI1, BMP2, BSG, C6, CALM1, CAMK4, CAPRIN1, CBLL1, CCT8, CDC73, CDIPT, CERS4, CFAP36, CHAC1, CHMP4C, CLTC, CNOT3, CORO1A, CPN1, CRBN, CRY1, CS, CSNK1A1L, CTDSP2, CTTN, CTTNBP2NL, CYP1A1, DARS1, DCAF11, DDA1, DLAT, DLG1, DNAJB6, DNM1L, DXO, EIF4EBP3, EMX1, ENPP2, ENTPD6, EPOR, FAM107B, FBXO32, FEZ1, FGF16, FGF20, FGF3, FHL5, FOXD1, FUS, GATB, GMDS, GMFB, GNB4, GOPC, GPI, GRIA1, H3-3B, HES7, HNF4A, HOOK1, HPF1, HRAS, ITM2B, IVD, KCNJ13, KHDRBS1, KIAA1191, KRT5, LAMP2, LARP4B, LDHA, LDLR, LGMN, LIPH, LMNB2, MAP1LC3A, MAPK3, MCL1, MEN1, MEST, MLPH, MPV17, MSI1, MTA3, MYC, N4BP1, NAA40, NCOA4, NLE1, NMRK1, NPC2, NRP1, NUCLEOLIN, OPN1SW, ORC5, PCBP2, PCDHA3, PCF11, PDGFRL, PEF1, PEX10, PHC2, PIK3IP1, PKD2, POMT2, PPIG, PPM1B, PPM1H, PPP1R10, PPP2CA, PPP2R1B, PRIMPOL, PRKAB1, PTCD3, PTGDS, PTH2R, QRICH1, RAB7A, RAP2C, RASL12, RASSF7, RBM28, RBM42, RBMS3, RDX, RHO, RNF13, RNF144B, RNPC3, RPL10, SESN1, SF3A1, SFSWAP, SHISA5, SIM2, SLC1A2, SLC25A22, SLC35F6, SLC37A2, SLC39A6, SMS, SNAI1, SNAP23, SPATA4, SPTB, SRSF1, SRSF2, SRSF5, SRSF7, SUPT6H, SURF4, SUSD6, SYT11, TAF8, TAGAP, TAL1, TFB1M, THYN1, TLK2, TM9SF3, TMEM11, TPD52, TPD52L2, TPST1, TRIM25, TRUB2, TSGA10, TSPAN31, TTL, UCHL5, UGP2, UNC119, UPF3B, UQCC1, USF1, USP44, VPS36, WDR83OS, WSB1, XKRX, YIF1A, YTHDF1, YWHAE, ZBTB24, ZCCHC9

Column: pone.0100910.s010.xlsx-14d_female-HUMAN_ORTHOLOG_GENE_SYMBOL
Genes (81): ADI1, AK1, ANO2, ANXA1, ARF6, ARPC1B, ARR3, ASPH, ATF4, ATF7, ATP2A1, BMP2K, C1S, CASZ1, CAVIN2, CCND1, CDC27, CES2, CLDN8, COPS4, CRABP2, CRYBA1, CRYGB, CXCL12, DAZL, DEDD2, DNAJC3, DSP, DUSP4, ELF3, EVPL, FAM151B, FKBP5, GATD3, GPA33, GPBP1L1, GPM6B, GRB10, HERC3, HMG20B, IFI35, INS, ITGB1, JAK1, KRT16, KRT8, LLGL1, MCAT, MEP1A, MOGS, MSMO1, NDUFS4, NFKBIA, NT5C2, OGDH, OPN1LW, OTC, PKM, PKP3, POFUT1, POFUT4, POM121, PRDX1, PRPF31, PSMB8, PSME2, PTPDC1, RAB36, RAP1B, SAXO6, SELENOP, SEPTIN4, SLC16A9, SRD5A2, TMSB4Y, UBL3, UBTF, WDR13, YARS2, ZAN, ZDHHC4

Column: pone.0100910.s010.xlsx-14d_female-HOMOLOGENE_GENE_SYMBOL
Genes (45): AK1, ARPC1B, ARR3, ASAH1, ATP2A1, CCDC102A, CLDN8, CNOT6, COPS4, CYBA, DAZL, DCAF5, DEDD2, DNAJC3, EXOC2, FAM151B, FKBP5, GPN2, KRT14, KRT16, KRT5, LLGL2, LPGAT1, MPZ, NDUFS4, NFKBIA, OPN1LW, PDLIM2, PKLR, POFUT4, PRDX1, PRKACB, PRPF31, PSME2, RAB23, RAP1B, S100A4, SAXO6, SNRPA1, TGM2, TWF1, TYW3, UBTF, WDR27, ZDHHC18

Column: pone.0100910.s010.xlsx-14d_immature-HUMAN_ORTHOLOG_GENE_SYMBOL
Genes (676): ABCA5, ABCC4, ABCE1, ACKR3, ACOX1, ACP5, ACSS1, ACTC1, ACTG1, ACTR6, ACVR1, ADAD1, ADAM23, ADGRL1, ADI1, ADK, AGA, AHSA1, AIFM1, AIP, AKR1A1, ALAS2, ALDOB, ALG8, ALPL, ALYREF, ANKRD11, ANKRD12, ANO1, ANO2, ANP32A, AP1B1, APEX1, APOB, APOC1, ARF5, ARF6, ARHGAP12, ARHGEF7, ARL3, ARL6IP1, ARPC1A, ARRDC2, ASB3, ASPH, ASPN, ATF4, ATIC, ATP1B3, ATP5F1A, ATP5MC3, ATP6AP2, ATP6V1C1, ATP6V1D, BCL2L1, BMP2, BORCS5, BRD1, BRD8, BTAF1, BTF3, BTG2, BTG3, BTG4, BTK, BUD23, C3, CALM1, CASK, CASP8AP2, CASZ1, CBLL1, CBS, CCDC47, CCNA2, CD9, CDC50A, CDC6, CDK13, CDK2, CDK2AP2, CEBPG, CELF2, CENPE, CERT1, CES2, CFHR2, CH25H, CHD1, CHD2, CHD4, CHML, CHST5, CKB, CKS1B, CLK2, CLOCK, CLTC, CLU, CLYBL, CMAS, CNN3, CNTFR, COL11A1, COL14A1, COL8A1, COPS4, COX6A1, COX7A2L, COXFA4, CP, CPAP, CPEB1, CPEB4, CPLX1, CPT2, CRABP2, CREBBP, CRP, CRTAP, CRYGB, CSNK1G2, CSTF3, CTHRC1, CTSD, CUL4B, CWC27, CXADR, CXCL12, CYP2C8, CYSLTR2, DAB2, DAD1, DBT, DDX11, DDX5, DEDD2, DEPTOR, DERA, DGKB, DGUOK, DIO2, DLX1, DMBT1, DNAJC10, DNAJC7, DNASE1L3, DNPEP, DOK1, DOP1B, DPF2, DQX1, DSPP, DUSP4, EAF1, ECH1, ECI1, EDF1, EEF1D, EFHC1, EFNB3, EGLN3, EHMT2, EIF2AK2, EIF4A1, EIF4E, EIF4EBP2, EIF4EBP3, EIF4G2, EIF4G3, EIF6, ELAVL1, ELOC, ELOVL4, ENAH, EPHA2, EPHA7, ERICH3, ERN1, ESRP1, EXOSC4, EXT2, F11R, F9, FASN, FAXDC2, FBXL5, FBXO32, FBXO34, FBXW11, FGF3, FGG, FIGNL1, FIP1L1, FKBP1B, FKBP4, FLNB, FN1, FOLH1, FOXP2, FTH1, FURIN, FUT9, G3BP1, GADD45A, GAMT, GATM, GCN1, GDF3, GGA1, GGPS1, GJA8, GLG1, GLOD4, GLYCTK, GMDS, GNAI1, GNG13, GNPTG, GNS, GOPC, GOT2, GPBP1L1, GPM6B, GPX4, GRB10, GRHPR, GSKIP, GSN, GTF3A, GUCY1B1, H1-8, HACD2, HDAC9, HLF, HMGA1, HMGB2, HNRNPA0, HNRNPL, HOMEZ, HOXA11, HOXA9, HOXB3, HOXB6, HOXC4, HOXC6, HOXC9, HOXD3, HPD, HPRT1, HSD17B12, HSPA5, HSPD1, IDE, IDH3B, IFRD1, IGDCC3, IKBKB, ING2, ING3, INSM1, INTS2, IPO11, IPO4, IPO5, IRF1, ITGB5, ITIH3, ITM2B, ITM2C, ITPR3, ITPRID2, ITSN2, JAK1, JDP2, JMJD6, KBTBD8, KCNF1, KDELR2, KDM3B, KDM6A, KLF12, KLHL31, KPNA3, KRT15, KRT18, KRTCAP2, KYAT1, L1CAM, LAD1, LAMP2, LCP1, LDHB, LETM1, LFNG, LIN28A, LIPG, LIPT1, LITAF, LLGL1, LMAN1, LMNB1, LMO4, LNPK, LSM4, LSM6, LTF, LYPLA1, MAD2L2, MALT1, MAP1LC3B, MAP2K1, MAPT, MARCKS, MASTL, MAT2A, MB, MBNL1, MDK, MED21, MED22, MED6, MEIS1, MEMO1, MET, METAP2, MIGA1, MLH1, MMAB, MMGT1, MOCS3, MPDU1, MRPL2, MRPL48, MRPL49, MRPS16, MRPS26, MRPS33, MSI1, MTFR2, MTNR1B, MYC, MYEF2, MYH6, MYH9, MYL6B, MYNN, MYO1C, MYO7A, NAP1L4, NAV3, NDFIP1, NDST1, NET1, NFU1, NGLY1, NLGN1, NMI, NMT1, NOAZFP, NOLC1, NOMO2, NPFFR1, NPLOC4, NPPC, NPTN, NR2F6, NSUN3, NT5C2, NUTF2, OAT, OGDH, OLFM1, OLFML3, OSBPL7, OSTF1, OTP, P2RX4, PA2G4, PABPC3, PAFAH1B1, PAICS, PAK1IP1, PAQR5, PAX7, PAX8, PCBD1, PCBP3, PCCA, PCNA, PDCD5, PDE11A, PDE4DIP, PDGFRL, PELI1, PEX12, PEX19, PFDN2, PFKFB3, PGAM1, PGRMC2, PHACTR4, PHEX, PHF14, PHF5A, PHLDB2, PI4K2B, PIEZO2, PIGB, PIGU, PIK3C3, PITPNA, PKHD1L1, PKIG, PKM, PKNOX1, PKNOX2, PKP1, PLAAT3, PLCD1, PLEC, PLEKHA1, PLG, PMM2, PODXL2, POFUT1, POM121, PPAT, PPEF2, PPME1, PPP1CA, PPP1CB, PPP2CB, PPP2R1B, PPP2R3C, PPT2, PRDX1, PRDX3, PRDX6, PRF1, PRKAB2, PRKACB, PRKAG2, PRKCE, PRKCG, PRPF31, PRPF8, PRSS8, PSMB6, PSMB7, PSMD8, PTBP1, PTBP3, PTK2, PTP4A2, PTPDC1, PVALB, PYGB, QTRT1, RAB10, RAB35, RABGEF1, RABL3, RAE1, RAF1, RAN, RANBP9, RASGRP4, RBBP4, RBFOX1, RBM5, RCC2, RCN1, RDH10, RDH5, RFC5, RFX2, RGCC, RHO, RNF14, RNF20, RNF4, RORB, RPA1, RPE, RPL15, RPL17, RPL18, RPL30, RPL32, RPL38, RPL7, RPL8, RPL9, RPLP0, RPN1, RPN2, RPRM, RPS26, RPS4X, RPS9, RRAGA, RRP8, RTCA, RTKN2, S100PBP, SCG3, SEC22B, SENP8, SEPTIN4, SEPTIN5, SERINC5, SERPINA1, SF1, SF3A1, SFPQ, SIGMAR1, SINHCAF, SIPA1L1, SIX6, SKI, SLC12A6, SLC16A3, SLC20A2, SLC25A37, SLC27A6, SLC30A9, SLC35B2, SLC35E2B, SLC39A13, SLC39A7, SLC40A1, SLC44A2, SLC6A6, SLC71A1, SLC7A7, SMAD5, SMAD6, SMARCA5, SMU1, SNAPC4, SNX10, SNX27, SNX4, SOCS3, SORBS3, SP3, SP5, SPAG7, SPINT1, SPOP, SPSB3, SPTBN1, SQSTM1, SRD5A2, SRP68, SRSF1, SSX2IP, ST14, ST6GAL1, ST6GALNAC1, ST8SIA5, STAM, STIM1, STK17A, STK25, STX8, STYXL1, SUGT1, SUMF2, SUPT3H, SUV39H1, SV2B, SYNRG, SYT7, TADA2A, TADA3, TAGLN3, TAPBP, TBP, TBR1, TBX4, TCF12, TCF15, TCIRG1, TECPR2, TEK, TENT5C, TFDP2, TFG, TGFBI, THOC2, THY1, TIPE3, TK2, TM2D2, TM9SF4, TMED9, TMEM115, TMEM14C, TMEM167B, TMEM183A, TMEM47, TMPRSS4, TNFAIP1, TNFAIP8, TNNC2, TNNT3, TNS1, TOLLIP, TOMM20, TPH2, TPM1, TPM3, TPPP3, TRAM2, TRIM25, TRIM29, TRIM39, TRIP12, TRIP13, TRPM7, TSFM, TSPAN7, TSPYL1, TTF1, TUBA4A, TUBGCP2, TUBGCP3, TUBGCP6, TWNK, TXNDC5, UBA52, UBE2A, UBE2H, UBE2I, UBE2L3, UBQLN4, UBTF, UFD1, UGGT1, UMPS, UNC119, UPF1, UQCC2, UQCRC1, UQCRC2, UROD, USP4, UXS1, VPS39, WASL, WDR12, WNT10B, WNT4, WNT8A, WT1, XRCC1, YAP1, YIF1A, YIF1B, YIPF3, YWHAB, ZFAND5, ZIC1, ZMPSTE24, ZMYND10, ZMYND11, ZNF135, ZNF318, ZNF319, ZNF567, ZNHIT3, ZP3, ZP4, ZRANB1

Column: pone.0100910.s010.xlsx-14d_immature-HOMOLOGENE_GENE_SYMBOL
Genes (520): ABCC4, ABCE1, ABI1, ABRAXAS1, ACIN1, ACOX1, ACP5, ACVR1, ADPRM, ADRA2B, AIF1L, AIFM1, ALG8, AMN1, ANKAR, ANO10, ANP32A, AP2B1, APEX1, ARG1, ARHGAP1, ARHGAP12, ARHGEF11, ARL6IP1, ARPC1A, ARRDC2, ASAH1, ASB3, ASB4, ASB7, ASL, ATF7, ATG14, ATP1B3, ATP6AP2, AVIL, B3GAT2, BABAM1, BANF1, BCL2L1, BOD1, BORCS7, BSG, BTC, BTF3, BTG3, BTG4, BTRC, C12orf57, C19orf47, C1GALT1, C4orf33, C5orf34, C6orf58, CADM4, CALM1, CANT1, CARNMT1, CASD1, CASP7, CBLL1, CBX2, CCDC102A, CCDC47, CCDC77, CD2AP, CD99L2, CDC40, CDCA4, CDH7, CDK2, CDK8, CEBPG, CELF1, CERT1, CFTR, CGRRF1, CHML, CHMP5, CHUK, CKB, CKS1B, CLDN7, CLK2, CLYBL, CMAS, CNEP1R1, CNN3, CNOT6, COG7, COMMD5, COPS3, COPS5, COX6A1, CP, CPEB1, CRP, CSNK1A1L, CSNK1G3, CSTF1, CTSD, CWC27, CYBA, CYBC1, CYP4V2, DCAF5, DCUN1D1, DCUN1D5, DDT, DDX11, DDX5, DEF8, DESI1, DHX38, DLGAP3, DLX6, DNAAF10, DNAJB9, DNAJC15, DNAJC7, DNPEP, DOK1, DRD3, DUSP12, EBNA1BP2, ECE1, EDF1, EEF1AKMT1, EGFL7, EGLN3, EIF4E1B, EIF4EBP1, EIF4EBP3, EIF5A, EIF5A2, EIF6, ELAVL1, ELOVL1, ELOVL2, EPHA3, ESRP2, ETV1, EXT2, F11R, F2, FAM43B, FANCE, FBXL18, FBXO32, FBXO6, FGF12, FGF3, FGF6, FGF7, FGG, FIP1L1, FITM2, FKBP1A, FLOT2, FOXH1, FPGT, FSD1, G3BP1, GABRA4, GAMT, GAR1, GDF3, GDF9, GGA1, GGPS1, GINM1, GLRX2, GM2A, GMCL1, GMDS, GNAI2, GOPC, GPN2, GSKIP, GTF3A, H1-4, HACD2, HAPLN1, HLA-DQA2, HMGB3, HOXB4, HOXB6, HPD, HPF1, HPR, HSD17B12, HSPA5, ICA1, IFRD1, IGSF21, IKBKE, IL10RB, IL1RAPL1, IMMP2L, IMPDH1, ING1, ING2, ING3, INIP, INPP5A, INPPL1, INSM1, IPCEF1, IQCH, IRF1, ISCU, ISM1, ITGB1, KANSL2, KAT5, KATNBL1, KCNH6, KDELR1, KDELR2, KDSR, KLHL26, KLHL36, KPNA3, L1CAM, LAMP2, LCP1, LDHB, LETM1, LFNG, LIN54, LIPG, LIPT1, LITAF, LLGL2, LMNB2, LPCAT1, LPGAT1, LRATD2, LSM4, LSM6, LYPLA1, M6PR, MAPRE3, MARCKSL1, MARVELD3, MAX, MB, MBD3, MED12, MED21, MED22, MED6, MGAT4B, MIGA1, MITD1, MIX23, MLF2, MLX, MOB4, MOCS3, MPC2, MPDU1, MPI, MPZ, MRPL48, MRPS16, MRPS23, MTFR2, MYBBP1A, MYBPC2, MYC, MYEF2, MYF6, MYH7, MYNN, NCEH1, NDC1, NDRG2, NDUFAF1, NDUFB6, NET1, NFAT5, NFIX, NFU1, NGLY1, NIPA1, NMT1, NOAZFP, NOL11, NPRL3, NR2F6, NRL, NTAQ1, NUDT16, OLAH, OPA1, OPTC, ORMDL2, P4HB, PA2G4, PABPC1, PC, PCBP2, PCNA, PDE10A, PDGFRL, PDLIM2, PELI2, PENK, PEX19, PFKFB3, PGRMC2, PHACTR4, PHB1, PHF20, PHOX2B, PI4K2B, PIGB, PITPNA, PKLR, PLAAT4, PLCD3, PLEKHA1, PLG, PLSCR1, PMM2, POLB, POLI, POLR1H, PPME1, PPP1CB, PPP1CC, PPP1R10, PPP2CB, PPP2R2C, PPP2R3C, PRDX1, PRIMPOL, PRKCB, PRPF31, PRR15L, PRRG1, PSMD2, PSMD8, PSMG3, PTBP1, PTK2, PTTG1IP, PUDP, PURA, PVALB, QTRT1, RAB23, RAB35, RAE1, RALB, RALGPS2, RASGRP1, RB1, RBBP7, RBM19, RCC2, REM1, RFX2, RGCC, RHBDL3, RNPC3, RPA1, RPL12, RPL15, RPL17, RPL18, RPL22L1, RPL27A, RPL29, RPL30, RPL32, RPL38, RPL8, RPL9, RPLP0, RPN1, RPN2, RPP30, RPS4X, RPUSD4, RRAGA, RRP12, RSRP1, RTKN2, SCG2, SCN4B, SDC4, SDHAF4, SELENON, SEMA3E, SENP8, SERHL2, SERINC5, SERPINA1, SF1, SF3A1, SFPQ, SFXN4, SGCB, SH2D5, SIGMAR1, SIN3B, SIX6, SLC14A2, SLC20A1, SLC25A16, SLC35B2, SLC40A1, SLC61A1, SLC71A1, SLC7A7, SMARCA2, SMPD4, SMPX, SMU1, SMYD3, SOCS3, SPAG7, SPRED1, SPRYD4, SRGAP2, SRSF1, SRSF7, SSRP1, ST14, STIM1, STK25, STRA6, STX4, SULF1, SUMF2, SURF4, SZRD1, TADA2A, TADA3, TAF8, TAGLN2, TBCB, TBPL2, TBX15, TBX4, TDRD5, TECPR2, TEK, TF, TFDP2, TFEC, TFG, TGFBI, THG1L, TLCD3B, TM2D2, TM4SF4, TMEM11, TMEM134, TMEM141, TMEM161A, TMEM181, TMEM183A, TMEM263, TMEM50A, TNFAIP1, TNNT3, TOLLIP, TOR4A, TP63, TPH2, TPM2, TPRKB, TRABD, TRAF4, TRAM2, TRAPPC6B, TRMT10C, TRPM7, TSPAN6, TSPYL2, TTC4, TTLL3, TUBB2B, TUBB4B, TUBGCP2, TXNDC5, TXNL4A, TYW3, TYW5, U2AF2, UBA52, UBE2A, UBE2B, UBE2H, UBTF, UNC119, UNC13A, UQCRC1, UROD, UXS1, VGLL4, VTN, WBP1L, WDFY1, WDR12, WDR27, WIPI1, WNT5B, WNT8A, XRCC1, YJU2B, ZBTB2, ZDHHC18, ZIC1, ZMYND11, ZP3, ZRANB1
